Gene lists read by software from the paper's tables and supplementary files (Rummagene). Names were converted to human gene symbols, whatever the organism studied; row order is not kept.

Genes (42): AOC3 ATOX1 ATP7A ATP7B CCS CD274 CDKN2A COA6 COX17 CP DBH DBT DLAT DLD DLST FDX1 GCSH GLS H3C1 LIAS LIPT1 MAP2K1 MAP2K2 MTF1 NFE2L2 NLRP3 PDHA1 PDHB PDK1 SCO1 SLC25A3 SLC31A1 SLC31A2 SOD1 TYR UBE2D1 UBE2D2 UBE2D3 UBE2D4 ULK1 ULK2 VEGFA
Column: Table_1.docx-0-Symbol

Paper: PMC10909922
